Paper: PMC10758260
Gene lists read by software from the paper's tables and supplementary files (Rummagene). Names were converted to human gene symbols, whatever the organism studied; row order is not kept.

Column: pbio.3002445.s002.docx-0-
Caption: a function of reward size for n = 11 sessions collected from 4 monkeys (**S2 Table**)  Summary of drug treatment for each monkey.Numbers indicate the number of treatments.(DOCX)  Click here for additional data file
Genes (6): CACNA1A, CR1, KY, PPP1CB, TDO2, TKT
